Gene lists read by software from the paper's tables and supplementary files (Rummagene). Names were converted to human gene symbols, whatever the organism studied; row order is not kept.

Genes (11): CHI3L2 CRYZ CSTB DDX17 EGR2 ERAP2 HLA-DQB1 POMZP3 PSMG1 TBC1D8 TM7SF3
Column: 1753-6561-1-S1-S157.nxml--Gene
Caption: The result of eQTL analysis are summarized in Tables 1 and **2**  Expression phenotypes with the strongest evidence of linkage from genome scansLRAPHLA-DQB1CHI3L2POMZP3CSTBTBC1D8DSCR2CRYZEGR2TM7SF3DDX17

Paper: PMC2367467
